Paper: PMC9691967
Gene lists read by software from the paper's tables and supplementary files (Rummagene). Names were converted to human gene symbols, whatever the organism studied; row order is not kept.

Column: fimmu-13-1049164.pdf-3-CD20; fimmu-13-1049164.nxml--Target
Caption: to contribute to mcAbs’ effectiveness in vitro, in vivo, and in clinical trials ( **Table 2**)  Antibodies based on TAMs in anti-cancer therapiesCD20HER2SIRPα/CD47EGFRAxlSIRPαPD-1CCL2CSF1RCD30CD70CD38SLAMF7BCMAHM1.24CD47CD40EGFR/cMet
Genes (12): CD47 SLAMF7 EGFR CD40 CD70 ERBB2 BST2 TNFRSF8 CSF1R CD38 TNFRSF17 CCL2
